Paper: PMC6446941
Source: Rummagene, which extracts columns of genes from supplementary tables. Genes are given as human symbols even where the study used another organism, and not in the table's order.

Column: v1.xml-Table_4-Gene_annotation
Genes (8): CYP2E1, F11R, PM20D1, PTPRH, RNF39, SLC25A44, STK38, ZNF442
